Paper: PMC4535920
Source: Rummagene, which extracts columns of genes from supplementary tables. Genes are given as human symbols even where the study used another organism, and not in the table's order.

Column: pone.0135544.pdf-0-Unnamed_1
Genes (4): MMP2 MMP13 MMP9 MMP14
